Gene lists read by software from the paper's tables and supplementary files (Rummagene). Names were converted to human gene symbols, whatever the organism studied; row order is not kept.

Genes (91): CASK, KCNQ2, ARID1B, OPHN1, TCF20, SCN2A, TWIST1, ZC4H2, BRPF1, KCNMA1, MYT1L, SLC1A4, BCL11B, CHAMP1, EPG5, PAFAH1B1, KCNT1, PPP2R5D, NEXMIF, GABRB3, DLG4, MED13L, SSR4, MEF2C, TRIP12, EVC2, USP7, TSEN54, TBL1XR1, FGFR2, DDX3X, EPHB4, CDK13, CNTNAP2, RPS6KA3, TUBA1A, CUL4B, CACNA1C, AHDC1, SMAD4, SCUBE3, SATB2, VPS13B, ZSWIM6, STXBP1, ANKRD11, GRIN2B, COL1A1, RB1, DCX, SETD2, SETBP1, SMC1A, PPP2CA, SCN1A, NF1, SHANK3, TSPAN7, TRMT1, SOX9, KCNQ3, MAP2K1, ARID1A, HDAC8, ZEB2, TCF4, CTNNB1, AUTS2, TBR1, UBE3A, KMT2D, KMT2A, YWHAG, KCNC2, DYNC1H1, CLCN4, PTPN11, SYT1, PACS1, KMT5B, FOXP2, SETD1A, POGZ, SCN8A, TRMT10A, WDR45, FOXP1, SYNGAP1, PBX1, NSD1, KANSL1
Column: 41598_2021_98646_MOESM1_ESM.docx-0-Gene
Caption: In total, disease causing variants were found in 92 genes. Of these, **1**  Supplementary Table 1

Paper: PMC8476634
